Paper: PMC10905948
Source: Rummagene, which extracts columns of genes from supplementary tables. Genes are given as human symbols even where the study used another organism, and not in the table's order.

Column: 12967_2024_5022_MOESM1_ESM.xlsx-Table_S1-746_proteins_were_identified_in_the_serum
Genes (648): LAMP1 NOTCH3 CETP MB C6 ICAM3 AMY2A C1RL HK1 ICOSLG CDC42 PRDX2 C4A AOC3 KRT17 ROBO4 PGAM1 ADAMTSL4 ANTXR2 H2AC8 KNG1 ARF3 SORD LTA4H HP TLN1 PRSS2 IGFBP3 HSPG2 KPLCE RAB1B IGLL5 AKR7A2 DSG2 C1S GC DSG1 QSOX2 PTPRJ OIT3 TXNL1 PHB2 CPN2 C1R SEMA4B SPP2 F5 MIF ITIH3 HGFAC HAGH ADA2 PCK2 TUBA1C PLEK PARK7 KRT14 GSR IGFBP5 LRG1 F11 EIF5A CD14 MRC1 CSTB CADM1 S100A6 F13B PVR NCAM1 HSP90AA1 PEBP4 PIGR ERAP1 DBI SSC5D CFHR4 PYGB A2M AMBP ITLN1 FCGBP KRT1 CCL14 PLA2G7 MBL2 PSMA4 CDH2 ICAM1 PNP H4C16 SERPINF2 HBG2 LGALS1 APOH EEF1A1 THBS1 LCP1 CD109 CP C8B WDR1 PA2G4 RNASE4 CD59 CAPN1 COMP CDKL3 FBN1 IL1RAP TCN1 PSMB3 S100A7 ST3GAL6 CDH5 ORM2 IGFBP7 PROZ F10 AK1 PRL RNASE1 POSTN SOD1 PSAP ELANE FABP1 TNC VNN1 FKBP1A IGFBP2 PTPRM B2M APOB BHMT CRHBP MASP1 KRT5 LASP1 LGALS3 VASN UBA7 KLKB1 FGA CDH6 PPIB LMNA CFH ALCAM NRP1 CALM1 SOD2 LRP1 CTSS DCXR ITGB1 GP1BA CSF1 TNXB F2 YWHAG BPIFA1 RARRES2 PROC SERPINA7 ANXA1 FUCA1 KRT16 PKM LYZ CTSC STXBP5 HBM ANTXR1 MYL12B CPQ ISLR TGOLN2 HSPA5 PSMB5 ADIPOQ GANAB CFP F12 PRG2 AHCY NEO1 OAF RSU1 GOT1 LCN2 TMSB4X IGF2R AKR1B15 CST6 C1QC C7 C5 HABP2 CLEC3B AHSG MMRN1 PGM2 ENPP2 CFB F9 APOC3 CELA2A YWHAQ MAPRE2 CRISP3 CALR FETUB ARF4 MGAT1 HRNR IGFBP6 DEFA1B CPS1 NME1 ABI3BP GMFG ADH1C BASP1 CA3 CTSG CD163 CFHR2 SNCA LPA FN1 WARS1 MRPS34 VCAM1 CCL5 TF ART3 OLFM1 MMP2 EXT2 TPD52L2 BLVRB ID1 KRT2 C8A PEPD ADAMTSL2 CFI P4HB FCN3 RPN1 SERPINA5 CD5L APOA1 CORO1A HPSE ACSL4 SERPINA6 ZYX RAP1A PZP MAN2A1 ITIH4 ARPC2 ANGPTL3 COL6A3 SERPINA3 UMOD APOA4 SERPINF1 S100P CA2 ALAD NID1 CDH13 CTTN NOTCH2 APOC1 ECM1 APEH CTSZ ASGR2 CAT YWHAZ PRDX1 HBB HLA-A CFD CLU CMPK1 SH3BGRL3 DBH PPIA MCAM SELENBP1 LZIC ANXA5 COL18A1 APP MMP9 MRC2 PLS3 IL6ST COL1A1 H6PD C1orf56 KIT ENPEP PEBP1 FCN2 ICAM2 ANXA7 FCGR3A TPM3 F7 PROS1 F13A1 JUP PSMA1 LBP POTEF HRG PTPRZ1 HBD HSP90AB1 SELENOP CDHR2 LGALSL REG1A A1BG FERMT3 SHH IGFALS DPP4 PCSK9 TKT ZG16B PRG4 B4GALT1 KPRP CFHR3 GSTO1 EEF2 PGLYRP2 APMAP VIM ACAN NAGLU LMAN1 EXTL2 KRT82 FLG2 APOC4 MASP2 ITGA1 SP100 SERPINA10 HSPE1 CA1 PON1 KRT6B CTSD ARHGDIB GSN EFEMP1 GPX3 HBQ1 SLC4A1 SERPINA1 APOL1 PRDX6 SAA2 MYH9 PPBP CR2 ITIH2 TXN CST3 ARPC3 SCGB3A2 CAVIN2 PDIA3 PTPRS C1QTNF3 HEXB GOT2 PSMA6 UBE2V1 DDT C2 OGN PM20D1 CAMP AKR1C2 SERPINA11 GOLM1 C4BPB SOD3 MAN1C1 HEG1 APOD ORM1 TIMP2 SELL FAP BPIFB1 TGFBI KPNB1 DCDC1 SLC45A1 CAPZA1 PRNP FLT4 PAM ADAMTS13 COLEC11 CFHR1 TAGLN2 IGLL1 MPO CD248 TALDO1 CPB1 GGH GRB2 TUBA4A BST1 NSF SERPING1 COL6A2 TXNDC5 AK4 MSN ARPC4 DAG1 SAA1 HBA2 SCP2 SAA4 FUCA2 CD93 L1CAM COL15A1 ALDOB PFN1 LCAT MET FGL2 SFTPA2 ENO1 LNPEP LUM QSOX1 APOF ITM2B DSP PTPRG PSMA3 RGS10 FBLN1 GPT BTD RNH1 C1QB GP5 SERPINA4 ANG AGT TYMP APCS C9 ALDH1A1 MAN1A1 GDI2 CLSTN1 ACTN1 JCHAIN FBLN5 CFHR5 PCYOX1 OSMR MINPP1 SEC24B PTX3 RHOC C1QA IDH1 RAP1B DPEP2 S100A9 TGM3 ACTR2 CSK APOE LILRA3 SUN3 LGALS7B KRT83 YWHAB HSPB1 ITIH1 MTHFD1 ACTC1 ATRN GPI IGFBP4 TFRC KRT33A TIMP1 ERAP2 CLC VCP MYL6 THBS4 PDGFRB KRT9 PSMB1 ITGA2B TPM4 SCGB3A1 LOC102723407 PI16 ESD PGD CTSB SLPI SFTPB PLG FCGRT CS GNPTG MTPN ASL ILK LYVE1 BPGM ALB ANPEP HPR VTN GRN FGL1 CRTAC1 NUCB1 SPP1 AZGP1 KRT20 TSKU TRHDE LGALS3BP FAH INHBC CAPNS1 CNTN1 EGFR LDHB VWF C4B_2 CNDP1 MMRN2 SPARCL1 CSRP1 PCOLCE LTBP1 ENG VSIG4 GAPDH CTSH LDHA CTBS HINT1 RBP4 PGK1 CCL18 SERPINC1 NHS CPB2 CAP1 PON3 APOA2 LMAN2 ATP5F1B PLXDC2 FGB SHBG GLIPR2 CRP ST13 HBG1 HSP90B1 PLTP MARCO ARHGAP1 HLA-C DSC2 MEGF8 APOM APOC2 STIP1 YWHAE S100A8 TTR CPN1 CDH1 MST1 KRT10 CD44 SERPINB1 CHL1 PNLIP RAC3 IGDCC4 CKM LECT2 FGG C8G RAN AFM SPARC LTF ANXA2 HPX ACTR3 ADGRG6 VCL HSPA8 COG4 ATF6 COL6A1 PRKCSH PDLIM1 C4BPA C3 GPLD1 FLNA SERPIND1 ACTB ACE CLIC4 IGF2 HPD TPI1 BCHE CCL15 ALDOA BCAM PF4 ARPC5
